Paper: PMC11994887
Gene lists read by software from the paper's tables and supplementary files (Rummagene). Names were converted to human gene symbols, whatever the organism studied; row order is not kept.

Column: Supplementaryfile1.pdf-1-Gene
Genes (37): NUP42, TGFBR1, NEK7, FBXW7, ZNF654, RAB39B, FBN2, TMED5, ARAP2, RAMAC, BCL9, RORA, PTGS2, TMEM170B, RAP2C, KLF6, LMNB1, ARID1A, TET2, CERS2, STAMBP, C1orf52, CILK1, OTUD4, SMARCD1, MFSD6, NACA, ANKRD17, LIN7C, ATXN1L, AEBP2, CBFA2T2, MYCN, ZEB1, MRPL42, MTSS2, JCAD

Column: Supplementaryfile1.pdf-2-CAPN2
Genes (40): RANBP9, TNPO1, MLEC, NACA2, AP1S3, N4BP1, ABHD17C, HNRNPF, DUSP1, CADM1, FZD6, INO80D, MAML3, SACM1L, EED, TBC1D12, BICD2, SUB1, DNMT3A, KDM6B, TGFBR3, RAB5A, NLK, FOS, MOB4, PRKAA1, LRCH2, FAR1, CDH5, DDIT4, BCL2L11, SGPL1, PIP5K1C, EZH2, MNX1, CDKN1A, GNB1, RAC1, MPPE1, ATXN1

Column: Supplementaryfile1.pdf-3-UBN2
Genes (40): ZNF207, RAP1B, TRAPPC2, PTP4A1, PCBP1, CAPRIN2, SON, ZFP36L2, CEP97, ZCCHC2, EGLN3, LCOR, KIAA1586, SLC24A2, ANKRD11, FEM1C, LEPROT, FAM107B, ZBTB21, PIK3C2B, REST, RAB10, RPS6KA5, ERH, SLC39A6, SLC38A2, RHOC, KDM3B, OBI1, STMN1, ZFYVE26, ZFYVE21, LUZP2, NFE2L2, SIX4, RGPD4, MRGBP, MBNL1, UBE2A, SPATA2

Column: Supplementaryfile1.pdf-4-CREBRF
Genes (28): PCBP2, NSD1, ROBO1, SDHD, PTPN4, YEATS2, BRIX1, RPL10, CEP43, TGFBR2, ULK1, MICAL2, ZBTB43, ACTN4, FIGN, BZW1, CYLD, SUFU, TMOD2, MED17, EFCAB14, DUSP2, SLC30A7, PTPRJ, RAP2A, UBN2, VMA21, DAB2

Column: Supplementaryfile1.pdf-5-GABPA
Genes (30): EIF2B2, HM13, BCLAF3, CDK9, THSD7A, STAM, MAPK10, KIF5B, SETD1B, DDX3X, CLDND1, SDE2, SGTB, DEPDC1B, TUSC2, CREBRF, KLHL32, KPNA6, MCM4, NUFIP2, VAMP4, SLC35G2, EIF4A2, ZNF106, STAC2, UBE2V2, NRIP1, ATF7IP, MAP1B, ABHD15

Column: Supplementaryfile1.pdf-6-SSPN
Genes (21): FAM168A, TEX261, CHRDL1, SET, BSDC1, HMGXB3, EIF4EBP1, TOB2, ARID1A, EN2, DDX11, NUFIP2, PLA2G2F, MRRF, IGF2, KLHDC3, SDK1, B4GALT1, PPP1R1C, YWHAE, CHD4
